Paper: PMC1878502
Gene lists read by software from the paper's tables and supplementary files (Rummagene). Names were converted to human gene symbols, whatever the organism studied; row order is not kept.

Column: 1752-0509-1-20-S7.xls-data-Unnamed_1
Caption: either worm or fly were found for seven of these genes (see Additional file **7**)  Additional file 7Table S2. The query list of genes for the Calcium Channels and Collagens GenMAPP pathways  Click here for file
Genes (75): APLP1, CACNA1A, CACNA1B, CACNA1C, CACNA1D, CACNA1E, CACNA1F, CACNA1G, CACNA1H, CACNA1S, CACNA2D1, CACNB1, CACNB2, CACNB3, CACNB4, CACNG1, CACNG2, CACNG3, CACNG4, CACNG5, CACNG7, CNMD, COL10A1, COL11A1, COL11A2, COL12A1, COL15A1, COL16A1, COL18A1, COL19A1, COL1A1, COL1A2, COL27A1, COL2A1, COL3A1, COL4A1, COL4A2, COL4A3, COL4A4, COL4A5, COL4A6, COL5A1, COL5A2, COL6A1, COL6A2, COL6A3, COL7A1, COL8A1, COL8A2, COL9A1, COL9A2, COL9A3, DST, EFEMP2, HSPG2, ITPR1, ITPR2, ITPR3, LAD1, LAMA1, LAMA2, LAMA3, LAMB1, LAMB3, LAMC1, LAMC2, LAMC3, LUM, NID1, NID2, RYR1, RYR2, RYR3, SPARC, TINAG

Column: 1752-0509-1-20.nxml--Symbol
Caption: functional group, we inspected the top 25 genes returned by the MSGR (see Table **3**)  Top 25 genes returned by the Animal PMT node using the GenMAPP Collagens pathway as a query. The horizontal line indicates the 50% recall point, above which half of the query genes are includedCOL4A2NIDABLIM1HSPG2SPTAN1SPARCLAMA2LAMB1COL4A5ATXN2ACDCLAMC1STXBP1CALUHDLBPCRYABCOL15A1ATP6AP1PLOD3CNTN1ARK5ITGA8FLNAAASSSPTBN1
Genes (25): AASS, ABLIM1, ADIPOQ, ATP6AP1, ATXN2, CALU, CNTN1, COL15A1, COL4A2, COL4A5, CRYAB, FLNA, HDLBP, HSPG2, ITGA8, LAMA2, LAMB1, LAMC1, NID1, NUAK1, PLOD3, SPARC, SPTAN1, SPTBN1, STXBP1
